Paper: PMC7615475
Gene lists read by software from the paper's tables and supplementary files (Rummagene). Names were converted to human gene symbols, whatever the organism studied; row order is not kept.

Column: EMS192862-supplement-Data_file_S6.xlsx-Fig_5F-Fig_5F
Genes (6): CD27 CXCR6 HAVCR2 ICOS TIGIT TNFRSF4

Column: EMS192862-supplement-Data_file_S6.xlsx-Human_antibodies-Unnamed_0
Genes (14): CCR5 CCR8 CD27 CD28 CD4 CD8A CXCL13 CXCR6 GNLY GZMB GZMK ICOS IL7R TIGIT
